Source: Rummagene, which extracts columns of genes from supplementary tables. Genes are given as human symbols even where the study used another organism, and not in the table's order.

Genes (6): HLA-A, HLA-C, HLA-DQB1, HLA-DQA1, HLA-DRB1, HLA-B
Column: khvi-16-04-1680239.nxml--Unnamed_0
Caption: **Table 5**  Rankings of serum markers by baseline levels relative to control values, and greatest percent changes after three vaccine injectionsIP-10TARCSAAgp130IL-22PD-1CRPGROaCD163CD40L

Genes (16): PHLPP1, ITPR1, PIK3CD, WNT2, DCC, GATA2, COL1A1, PGF, CTNNB1, NFKBIA, FLT4, PAK1, PRKCB, KDR, KITLG, COL1A2
Column: khvi-16-04-1680239.nxml--Sites_of_mutations
Caption: **Table 5**  Rankings of serum markers by baseline levels relative to control values, and greatest percent changes after three vaccine injectionsIP-10TARCSAAgp130IL-22PD-1CRPGROaCD163CD40L

Genes (11): IL2, CD40LG, IL5, IL3, CXCL1, IL22, CCL7, IL10, TIMP1, ICAM1, IL13
Column: khvi-16-04-1680239.nxml--Marker
Caption: **Table 5**  Rankings of serum markers by baseline levels relative to control values, and greatest percent changes after three vaccine injectionsIP-10TARCSAAgp130IL-22PD-1CRPGROaCD163CD40L

Genes (7): CXCL10, CXCL1, CD163, CD40LG, CCL17, IL22, CRP
Column: khvi-16-04-1680239.nxml--Marker_2
Caption: **Table 5**  Rankings of serum markers by baseline levels relative to control values, and greatest percent changes after three vaccine injectionsIP-10TARCSAAgp130IL-22PD-1CRPGROaCD163CD40L

Paper: PMC7227648
